Gene lists read by software from the paper's tables and supplementary files (Rummagene). Names were converted to human gene symbols, whatever the organism studied; row order is not kept.

Genes (6): ASXL1, TET2, BCL2, MYC, EZH2, BRD4
Column: jcav13p1356.nxml--Variables
Caption: PI, TET2 showed a significant increase (mean Dx 0.22 vs. PI 0.33, p < 0.00**1**)  Comparison of average gene expression levels at different timepoints during follow up. Values were normalized to the ABL1 reference gene and relative to a pool of healthy donors (expression level set as 1 for each gene)TET2BRD4EZH2ASXL1BCL2MYC

Paper: PMC8899374
